Source: Rummagene, which extracts columns of genes from supplementary tables. Genes are given as human symbols even where the study used another organism, and not in the table's order.

Genes (8): MT-ND4, MT-ND2, MT-CO1, MT-CYB, MT-ND3, MT-CO2, MT-ND1, MT-ND5
Column: 42003_2022_4185_MOESM6_ESM.xlsx-Fig_2a-Wings; 42003_2022_4185_MOESM6_ESM.xlsx-Fig_2a-Body_tissue
Caption: The data used to generate the main figures can be found at Supplementary data **4**  Supplementary Data 4

Paper: PMC9666433
